Source: Rummagene, which extracts columns of genes from supplementary tables. Genes are given as human symbols even where the study used another organism, and not in the table's order.

Genes (9): CCNA2, CTTN, DSCC1, ELOVL5, KIF4A, RACGAP1, SQLE, TOMM70, TTK
Column: srep14967.nxml--Gene_Symbol
Caption: threshold was set to 0.65 for all datasets. This filtration resulted in 14 pairs (**Table 2**)  Informative gene pairs that satisfied the additional constraints the sensitivity and specificityELOVL5CADPS2SQLEPPIATTKKIF4ARACGAP1DIRAS3IL6STPRC1

Genes (12): BTN3A3, DCTD, DLG3, ELOVL5, ELP4, HSPD1, IGFBP6, LGR4, PSMD2, REST, RUNX1, TTK
Column: srep14967.nxml--Gene_Symbol_1

Genes (10): CADPS2, DIRAS3, ELOVL5, IL6ST, KIF4A, PPIA, PRC1, RACGAP1, SQLE, TTK
Column: srep14967.nxml--Gene_Symbol_2

Paper: PMC4597361
